Paper: PMC10109489 (part 3 of 3)
Gene lists read by software from the paper's tables and supplementary files (Rummagene). Names were converted to human gene symbols, whatever the organism studied; row order is not kept.

Column: pntd.0011263.s001.xlsx-All_DEGs_p0_05-DEGs_common_to_RHD_and_ARF_when_compared_to_healthy
Genes (179): ADORA2B, SIGLEC15, AQP1, TRIM10, TMOD1, FAXDC2, H4C8, ARG1, BCAM, HPS1, CBS, CCL3L3, STAC3, RHCE, BAIAP2L1, RAB3IL1, RENBP, KEL, XK, TMEM158, RAP1GAP, RGPD5, CA1, TUBB2A, TSPO2, FURIN, KANK2, FKBP8, OR2W3, KRT1, RIN1, SPTB, RANBP10, PRR5-ARHGAP8, IFI44, MFSD2B, DOHH, CLU, CDC42EP1, PIM1, DEFA1B, UBB, BPGM, TBC1D3E, ZNG1F, CREG1, SLC38A5, SOAT2, TMCC2, RNASE1, USP18, TBC1D22B, CPEB4, AP2A1, UBE2O, IFIT1B, PIGY, SELENBP1, MARCO, EPB42, NFIX, LRRC75A, SPDYE4, MXI1, TRIM58, MMP8, ASCC2, GADD45A, KL, EGR1, KAT2B, OSBP2, TMEM121B, VSIG8, SIAH2, H3-7, CLEC12B, FRMD4A, RIMBP3C, IFI27, E2F1, SLIT1, CMPK2, NDUFC2-KCTD14, KLF1, ALAS2, H2BC18, SLC4A1, ERG, ESPN, TENT5C, ADIPOR1, TLCD4-RWDD3, DCAF12, RBM38, FAM117A, CA2, RNF10, GOLGA6L4, DYNLT5, MICAL2, GAS2L1, C4A, GSPT1, HAGH, TGFB1I1, RAD23A, SMOX, PSMF1, SLC1A5, TNS1, BCL2L1, SLC2A1, MPP1, DEFA4, MAFB, THEM5, TPGS2, GPR146, RHAG, HDGF, YBX3, DMTN, HPD, SESN3, BSG, TRIM7, ACKR1, TGM2, GMPR, SIGLEC1, GLRX5, CHM, BAG6, ANKH, OAS1, LRRC18, ZER1, C10orf105, SHISA7, PXDC1, RUMY1, CHRFAM7A, GID4, TFR2, SNCA, GFUS, TVP23C-CDRT4, LIPN, HBG2, SLC6A8, HK1, RNF11, CUL4A, H1-0, TRAK2, FZR1, FBXO7, SACK1A, EIF2AK1, SLC22A23, MARCHF8, STAB1, CNPPD1, BCL2L2-PABPN1, ANK1, SLC7A5, RIOK3, PPARG, PM20D1, FECH, HEPACAM2, MAN2A2, MPZ, TFDP1, NPRL3, FOXO4, ELANE, POMZP3

Column: pntd.0011263.s001.xlsx-All_DEGs_p0_05-Unnamed_9
Genes (59): RAB41, KSR2, ZNF502, ZNF432, PAFAH2, NDRG4, CEP126, KLRF1, HILPDA, CMC1, CHI3L2, DLGAP2, DPYSL3, SORBS2, TMOD4, KLRB1, ATP6V1C2, HSD17B3, KLRK1, CBY1, C4orf51, ACSF2, GNRH1, PDE6G, C8G, GNB3, ZNF732, SYCE1L, PIH1D2, ZMAT4, GTF2IRD2, GPR18, ARHGEF10, ZNF540, CPNE7, IMPG2, CLOCK, DNER, PRICKLE2, ZNF525, IL36A, RTBDN, LHFPL4, ZNF582, MTCL1, MAP2, CLC, FRMD3, SPNS3, CKB, GPX3, TMEM81, CP, KLRC2, ANKEF1, LRRN3, RAMP1, MAP1B, PFN2

Column: pntd.0011263.s001.xlsx-DEGs_with_bonferroni_padj0_05-Unnamed_3
Genes (8): C8G, RBP3, KCNB1, SYNC, IMPG2, EYS, ANK2, ABCA4

Column: pntd.0011263.s001.xlsx-DEGs_with_bonferroni_padj0_05-ARF_Healthy
Genes (11): ZBTB16, RNASE1, ARG1, AZU1, MMP8, ALOX15B, DEFA4, ELANE, C4A, ADAMTS2, PRTN3

Column: pntd.0011263.s001.xlsx-DEGs_with_bonferroni_padj0_05-RHD_ARF
Genes (16): SMPD3, IL5RA, PTGER4, FCER1A, GATA2, CCR3, CACNG6, AEBP2, CYSLTR2, KSR1, PTGDR2, ENHO, SLC29A1, ASB2, ALOX15, TIFAB

Column: pntd.0011263.s001.xlsx-DEGs_with_bonferroni_padj0_05-Unnamed_7
Genes (78): NXN, UPK1B, BMP7, STEAP2, TRIML2, KBTBD12, NFIA, PCDHB1, PDE6A, MCAM, ALOX15B, F11, ARMC12, TCF23, PRTN3, PGCKA1, HECW1, CNKSR3, INSL3, VSTM4, POU5F2, SLC36A2, STAR, FBLIM1, FBXO27, CD177, ST8SIA5, NPFFR1, HMGA2, ZBTB8B, LRRN4CL, CYP2C9, ZNF34, HAPLN4, PCDH11X, SMIM1, PTCHD4, CA4, DAB1, SEMA3E, ZNF534, LGI1, OLAH, CACNG5, GREB1, PDE4C, ZBTB16, CTRC, CAMP, SLC5A9, CNBD2, RNASE1, NOCT, CCDC92B, VSIG4, SSTR2, AZU1, PCDH11Y, PNMA2, ZFP42, TMEM200B, ZNF665, KCNJ3, MS4A10, SCUBE1, ZNF682, SKA1, TMIGD3, ARG1, FAM110D, NOX4, DENND2A, SPATS1, CFAP77, MEF2B, COLEC12, IL1R2, ANKRD20A1

Column: pntd.0011263.s001.xlsx-DEGs_captured_in_topnets-RHD_Healthy
Genes (199): BGLAP, CACNA1S, SOAT2, CADPS, FGFR1, VEGFA, A2M, USP17L7, RXFP1, GLP2R, KCNC2, RHAG, GRIA2, CXCL8, POLR2H, SPTBN2, SORBS2, PMAIP1, OPRM1, KCND3, RGPD5, E2F1, FKBP8, MAFK, PTGS2, MASP2, HPD, DLGAP2, SACK1A, MAPT, IAPP, SNAP25, PDE4C, SIAH2, SLC4A1, IFI27, CRHR2, LPAR1, GADD45A, RORB, KCNB1, HNF1A, CDON, CEL, PAX6, SH3GL2, GUCA1A, EPHA6, TFDP1, KCNH6, SV2B, WNT7B, PDE11A, BAD, SYT4, GRIA4, NME1, GNB3, SSTR2, ADCY1, TUBB2A, GREM1, SYT1, BSN, FUT2, STON2, EPHA3, IFI44, OPRK1, GRID2, HBG2, DLGAP1, RUNX1T1, NME2, PPFIA2, PTPRD, PDE6G, GRIN2A, ANK1, IHH, CCL3L3, MIB1, BCL2L1, PRPH2, SELENBP1, CNGB1, SLC6A9, FGF1, ABCC8, SNCA, CA1, RCVRN, SPTBN5, EPB41L1, CACNA1G, C8G, CMTM2, GJB1, NFASC, CLUL1, CCL2, C4A, EGR1, DDC, NEUROD1, CCR2, ASCC2, CNGA1, GRIN1, OAS1, RHO, MET, PCDH15, KCNH5, ESRRG, SRXN1, EPHA7, SERPINA3, RAB3B, RAX, MUC19, EPB42, PCLO, USP18, FUT1, NRXN1, ARR3, NR2E3, WNT9B, RAX2, GLRX5, TGM2, KCNV2, GRK1, DGKI, DSCAM, RIMS2, UNC13A, CAMK2B, PRKAR2A, GUCY2F, B3GALT5, PDE6A, PROX1, CHRM3, PAK3, FZR1, RGS9BP, GNAT1, KRT1, SPTB, GRIK2, PPARG, DSCAML1, TGFB1I1, NCOR1, EYA1, PPARGC1A, SLC17A7, WIF1, PLCB4, HHIP, PDE6B, ERC2, CARM1, GNA12, CRX, EPHA5, ERG, CA2, UBB, PDE10A, NOTCH3, NME3, ABCA4, MCHR2, ACKR1, PDC, OPRD1, MUC12, RAD23A, RNF10, NPY4R, GAD1, DNAJC1, KLF1, FZD4, SRRM4, GNG4, RHCE, RNF11, VSX2, ANK2, SAG, KAT2B, WNT3, KCNA7, RAPGEF4, IFIT2

Column: pntd.0011263.s001.xlsx-DEGs_captured_in_topnets-CHD_Healthy
Genes (256): DLGAP2, FZD4, LPAR1, SMAD7, CALML6, GNRH1, GAD1, PDE6H, VSX2, TYRP1, PPP2R2C, GRIA4, NR2C2, GRIN2A, PPBP, OR2B2, AGT, NEUROD1, ZMIZ1, EDNRB, SGPP1, CADPS, TNFRSF11B, SNCG, PRL, GJA8, CNGB1, CMPK2, NECAB2, WWP1, ASAH2, ID3, GRIA1, ZBP1, CASP5, PDE10A, CCL2, DPYSL3, SRPK1, PDPK1, HTR2A, DRD1, ACVR2B, PRPH2, RNF150, HRH4, IHH, MYBPC1, CRYBB2, SYT4, DOCK9, NFASC, RTP4, SYT1, IFI27, EPB41L1, OR51B2, CMTM2, WIF1, NPY4R, NR1I3, BTG2, SH2B3, PCLO, ABL1, ADRA2A, OAS3, KCNB1, PTK6, CYP19A1, ERC2, PDE3A, PDE5A, ETV5, CCL23, DGKI, MPDZ, OPRK1, SPTBN2, CDH2, SORBS2, CDH24, DNM1, MET, PPM1J, SOAT2, MDK, CXCL5, SNAP25, CCR1, PDC, USP18, CSF1, BAIAP2L1, OTX2, PRKG1, RGPD5, CXCL8, RGMB, RORB, PARD3B, GUCA1A, AFF4, NUDT21, CCR3, LRRFIP1, CNTN1, SHROOM3, TAF1, PCDH15, CNGA1, ANKS1B, ZBTB11, ATRNL1, PDE6A, FSTL5, DYNLT4, C4A, FSHR, UNC13A, ALOX15, CXCR6, RABAC1, MOV10, LPL, CTTN, NCOR1, PTGDR2, LRP2, ETS1, GNAT1, BMPR1A, KCNV2, CLUL1, VLDLR, CNGA2, OPRD1, CSF2RB, PPP1R3E, XAF1, GAD2, KCNH5, MAOB, GSTA4, STON2, NANOS1, SFN, PAX3, CPE, CREB1, RNASE6, HLA-G, MC4R, TNF, RDH11, GRIN1, CCL22, AEBP2, CRX, ARR3, TJP1, PPP3CA, DLG2, CASS4, OAS1, GRK1, BMI1, TNNI3, PPFIA2, KCNA4, CCR5, TNNC2, STAR, IL34, NTRK2, USP17L7, OR2B6, TPSAB1, IFI44, SMPD3, PLCD4, RCVRN, DPYSL5, HDC, ERG, RAB3B, RAX2, RGS11, MYH7, C8G, MYF6, SLC2A4, ZC3H7A, SLC17A7, FGF8, RGS9BP, MYLK, CLDN14, WNT9B, OPN1MW, IL5RA, CYP11A1, ESRRG, MYH6, DUSP6, SAG, LY6E, NCOA3, GABBR2, ABCA4, KIAA1549, CCND1, PAX7, POU1F1, USP17L2, ADCY1, KCNQ2, CAMK2B, AOC1, TFAM, ANK2, DDC, SGK1, BGLAP, GRIA2, MASP2, KLRC4, ZCCHC2, S1PR1, RHO, UGT1A9, PTGS2, NR2E3, GUCY2F, ROBO2, MCHR2, ATM, PDE11A, GNAI1, ETV1, KIR2DL1, TRAF3, WNT7B, WNT2, PER1, TGFB3, GATA2, SV2B, SH3GL2, ARFGEF2, GAS6, NPFF, CP, DYRK2, INMT, GNB3

Column: pntd.0011263.s001.xlsx-DEGs_captured_in_topnets-ARF_Healthy
Genes (156): IL34, MUC1, CBS, KLF1, C8G, MFSD2B, FAH, NEDD4L, IFI27, SACK1A, CITED2, GMPR, MPO, PPARG, ENTPD5, SAT1, C3AR1, MUC4, CTSG, GYPC, P2RY10, PBX1, IFIT1, NCOA4, GCLC, PTGDR2, GYPB, PRTN3, CCL23, RLN3, TFR2, C1QA, GNB3, ARG2, MUC19, MARK3, SLC25A37, CYP3A43, HES1, KCNH3, ALOX15B, CA1, PRL, PKLR, CACNG6, FCRL3, CITED4, C1QC, XK, SPTA1, SLPI, SELP, CA2, FECH, TRIM10, TACR3, SPATC1, MAP1LC3B2, GATA2, ELANE, YBX1, SPTB, CYSLTR2, MUC12, OLIG2, RSAD2, CCR9, C4A, TUBB2A, F5, TWIST2, PC, CXCR6, GUK1, CAMP, GPER1, AHSP, PML, HBA1, MAP2K3, CEACAM6, LCN2, HMBS, POLR1D, HDC, SMPD3, VLDLR, STS, HBD, TGM2, HSD17B6, LYL1, F2RL2, TLR2, SLC4A1, GPX3, TTC23L, YPEL4, GATM, EGR1, ACKR1, LTF, ISCU, KCND1, TFRC, SERPINA1, TSPO2, ZBTB16, DLGAP2, ALOX15, HBG2, TAL1, CYP2C9, ACHE, HSD17B3, GALR2, DYRK3, IRF7, CCR3, IL10, ADCY4, MTNR1B, ANK1, MMP8, CHPT1, LGALS3, RGPD5, C1QB, KEL, MAOA, SFN, HP, RHAG, CREB3L1, GLRX5, GYPA, SLC14A1, ARG1, CEACAM8, MAP1B, PDE6G, NME4, GPR18, SAMSN1, KCNH2, RAMP1, PIK3R3, MX1, KCNE1, EPB42, HPD, CD163, GNRH1, STOM, IL5RA, SORBS2

Column: pntd.0011263.s001.xlsx-DEGs_captured_in_topnets-RHD_ARF
Genes (149): TRAF3IP2, TRIM15, CRX, HHIP, AFP, ALDH7A1, UNC93A, AFMID, LYL1, MASP1, ADH1B, CDO1, TYR, GALR1, DISP2, IGLL5, NR0B1, SHE, HP, DUSP10, BCAS1, SERPINA6, SSTR2, ELF3, INHBA, WNT8A, MMRN1, USHBP1, SERPINA3, PDE6A, NPY4R, GATA4, GATA5, FBXL18, FLOT1, ANG, FCN2, CLIC1, INHBE, HSP90AA1, CBS, LRRC69, KCNV2, GREM1, KCNH5, ARRB2, GPER1, LAMA1, ALOX15B, FGF1, AOC1, KCNC2, APOE, ALDH6A1, CYP2C9, KIAA0408, MCHR2, PRELP, LRP2, LHX1, DSCAML1, ESRRG, HEBP2, ITIH2, GNG4, B3GALT1, FSHR, IHH, NUP214, HNF1A, ANKS1B, WIF1, OPRM1, PROX1, EYA1, ABHD11, SLC28A1, MEP1A, RAB36, ANKRD1, RCVRN, CHST5, AQP2, GFAP, SI, TMEM91, FRZB, DYDC1, KLHL1, FOXA1, CDK3, SFN, HTR1E, CYP3A4, ELANE, UGT2B4, PAX6, SYT1, PDE6B, ABCA4, CACNA1S, FGF5, MAOA, CNGB1, RIMS2, S100P, BMPR1B, CYP1A1, PPARGC1A, TPH1, ZBTB16, SIX3, EXPH5, CYP1A2, RUNX1T1, GSTM3, ZFPM2, CHST6, AGT, DNAJC5B, GRK1, MRPL40, PTH1R, GLI2, PCK1, CHPT1, FMN1, UPB1, BMP7, KLK2, DRD5, INMT, THBS1, SHH, CTSG, RHO, PRMT5, CHST1, DSCAM, APOM, GNAT1, MAOB, TEKT4, HIF3A, DDC, TPH2, SULT1E1, TAT, KCNA4

Column: pntd.0011263.s001.xlsx-DEGs_captured_in_topnets-171_DEGs_unique_to_RHD_vs_ARF_as_captured_in_the_top_perturbed_networks
Genes (47): DOCK9, BTG2, ETV1, TPSAB1, AEBP2, TAF1, ETS1, ID3, BMI1, WWP1, SH2B3, RGMB, DYRK2, PAX7, NR2C2, ZBTB11, DUSP6, AFF4, ETV5, ZC3H7A, PDPK1, HRH4, ASAH2, ZMIZ1, ABL1, S1PR1, TFAM, CCR1, TNF, ARFGEF2, ACVR2B, CCR5, ATM, NUDT21, SGK1, TRAF3, NCOA3, GNAI1, PAX3, SMAD7, CXCL5, CSF2RB, SGPP1, CSF1, CREB1, CASS4, NTRK2

Column: pntd.0011263.s001.xlsx-DEGs_captured_in_topnets-Unnamed_5
Genes (123): SIX3, ELF3, PTH1R, NECAB2, TNFRSF11B, GLI2, TRAF3IP2, CHST6, FBXL18, PRMT5, CHST1, SRPK1, WNT2, KLK2, OR2B6, SHROOM3, SERPINA6, B3GALT1, CDK3, UPB1, TAT, USHBP1, LCN2, PER1, FGF8, TYRP1, AFMID, POU1F1, MUC1, FOXA1, CLIC1, SLC28A1, GATA5, AQP2, NANOS1, ITIH2, FCN2, ZFPM2, KIAA0408, INHBE, DISP2, AFP, DNAJC5B, APOE, OR51B2, PTK6, CDO1, USP17L2, GALR1, FGF5, RAB36, TEKT4, SHH, MMRN1, MUC4, ANKRD1, MRPL40, MASP1, IGLL5, TPH1, APOM, GSTM3, MEP1A, TMEM91, MTNR1B, THBS1, SI, LAMA1, WNT8A, TACR3, DRD5, SHE, BMPR1B, CYP3A4, ADH1B, EXPH5, GFAP, PCK1, INHBA, ARRB2, HEBP2, KIAA1549, GATA4, SAT1, TYR, LHX1, CHST5, SULT1E1, TRIM15, LRRC69, PARD3B, DUSP10, LPL, STAR, HIF3A, UNC93A, BMP7, DYDC1, NR1I3, SLC2A4, ALDH7A1, FRZB, TPH2, NPFF, KLHL1, OR2B2, ALDH6A1, S100P, PRELP, CYP1A1, HTR1E, FLOT1, MYF6, FMN1, NR0B1, RABAC1, HSP90AA1, NUP214, UGT2B4, CYP1A2, ABHD11, ANG, BCAS1

Column: pntd.0011263.s001.xlsx-DEGs_captured_in_topnets-Unnamed_9
Genes (5): ABCA4, C8G, KCNB1, ANK2, C4A

Column: pntd.0011263.s001.xlsx-DEGs_captured_in_topnets-Unnamed_11
Genes (13): PDE6A, ALOX15B, CCR3, STAR, ZBTB16, CYP2C9, ALOX15, SSTR2, PTGDR2, IL5RA, GATA2, BMP7, AEBP2
